Gene lists read by software from the paper's tables and supplementary files (Rummagene). Names were converted to human gene symbols, whatever the organism studied; row order is not kept.

Genes (10): FLVCR2 GCA GGCT GGT1 GLS ITGA2B PCYT1A QPCT TGM2 UGT8
Column: IJG2014-978609.pdf-7-Virulent_strains

Genes (9): ATM GAA GCG GGT1 GLYAT GUCY2C ITGA2B SFXN1 TSHZ1
Column: IJG2014-978609.pdf-7-Attenuated_strains

Paper: PMC4216683
